Paper: PMC8131726
Gene lists read by software from the paper's tables and supplementary files (Rummagene). Names were converted to human gene symbols, whatever the organism studied; row order is not kept.

Column: main.nxml--GST
Caption: of GSTA1 mRNA expression in induced sputum cells of asthmatics compared to healthy controls (**Table 2**)  mRNA and protein expression differences between COPD or asthma vs controlGSTAGSTA1GSTA2GSTM1GSTM3GSTO1GSTP1GSTT1
Genes (7): GSTA1, GSTA2, GSTM1, GSTM3, GSTO1, GSTP1, GSTT1
